Paper: PMC7037795
Gene lists read by software from the paper's tables and supplementary files (Rummagene). Names were converted to human gene symbols, whatever the organism studied; row order is not kept.

Column: molecules-25-00620.nxml--NO_1
Caption: University of Traditional Chinese Medicine. They were all the Chinese herbal medicine Farfarae Flos. **Table 6**  Origin of the 18 batches of Farfarae Flos samplesS10S11S12S13S14S15S16S17S18
Genes (5): RPS13, RPS15, RPS16, RPS17, RPS18
